Gene lists read by software from the paper's tables and supplementary files (Rummagene). Names were converted to human gene symbols, whatever the organism studied; row order is not kept.

Genes (748): AAGAB, AARS1, ABCE1, ABHD10, ACAD9, ACAT1, ACIN1, ACLY, ACO2, ACOT7, ACP1, ACTN4, ACTR1A, ACTR3B, ADIRF, AGK, AHCY, AIFM1, AIMP1, AIMP2, AKAP12, AKAP8L, AKR7A2, AKT1S1, ALDH1A3, ALDH1B1, ALDH2, ALDH7A1, ALDOA, ALYREF, AMPD2, ANKRD17, ANP32A, ANXA3, ANXA6, AP2M1, AP3D1, API5, APOA1, APRT, ARF1, ARF5, ARHGAP17, ARHGDIA, ARL1, ARL6IP4, ARPC2, ARPC3, ATAD3B, ATOX1, ATP1A1, ATP2A2, ATP2B1, ATP2B4, ATP5F1A, ATP5F1B, ATP5MC3, ATP5MG, ATP5PB, ATP5PD, ATP5PO, ATP6V1C1, ATXN10, BASP1, BAX, BID, BOLA2B, BYSL, BZW2, CALM2, CAMK1, CAMK2D, CAND1, CANX, CAP1, CAPNS1, CAPZA1, CAPZA2, CAPZB, CARM1, CAV1, CBFB, CBR3, CBS, CBX1, CBX3, CCAR2, CCNK, CCT3, CCT7, CCT8, CD9, CDK1, CDK13, CDKN2A, CFAP298, CHP1, CIRBP, CISD2, CKB, CLIC4, CLINT1, CLPP, CLTA, CLTC, CMPK1, CNDP2, CNN2, CNP, CNTNAP4, COA3, COMMD6, COMMD8, COPA, COPB1, COPE, COPG1, COPZ1, COTL1, COX4I1, CPNE1, CPNE3, CRABP2, CRK, CRKL, CS, CSE1L, CSNK1A1, CSNK2A1, CSNK2A2, CSTF2T, CTNNA1, CTNNBL1, CTTN, CUL4B, CYB5B, CYB5R3, CYCS, CYRIB, DAG1, DAP3, DARS2, DBN1, DBNL, DCAF7, DCPH1, DCTN1, DCTN2, DCTPP1, DCUN1D1, DDB1, DDT, DDX1, DDX17, DDX21, DDX39B, DDX3X, DDX5, DEK, DES, DFFA, DHFR, DHX15, DHX9, DKC1, DLD, DNAJA2, DNAJC7, DNAJC9, DNM2, DNMT1, DNPH1, DRAP1, DSG2, DUT, DYNC1H1, DYNC1I2, EBNA1BP2, ECI1, EDC4, EDF1, EEF1A1, EEF1A2, EEF1B2, EEF1D, EFHD2, EHD2, EHD4, EIF1, EIF1AX, EIF2A, EIF2S2, EIF2S3B, EIF3B, EIF3E, EIF3F, EIF3G, EIF3H, EIF3I, EIF3J, EIF4A2, EIF4B, EIF5, EIF5AL1, EIF5B, ELOB, ELP3, ENAH, ENO2, ENSA, EPB41L2, EPCAM, EPRS1, ERP44, ESD, ETFA, EXOSC9, FABP5, FAHD1, FAM3C, FAM50A, FARSB, FBXO2, FDXR, FH, FIS1, FLNA, FLNB, FTSJ3, G3BP1, GAK, GANAB, GAPDH, GARS1, GART, GDI1, GDI2, GEMIN4, GFUS, GLOD4, GLRX, GLRX3, GLUD1, GLYR1, GNA11, GNB4, GNS, GOT2, GPI, GRSF1, GRWD1, GSPT1, GSTO1, GSTP1, GTPBP4, H1-0, H1-3, H2AX, H2AZ1, H2BC1, H2BC13, H3-4, H4C16, HADHA, HADHB, HDAC2, HDGFL2, HDHD5, HDLBP, HIBADH, HK1, HLA-A, HMBS, HMGA1, HMGA2, HNRNPA1, HNRNPA2B1, HNRNPA3, HNRNPH1, HNRNPH3, HNRNPK, HNRNPM, HNRNPR, HNRNPU, HNRNPUL2, HP1BP3, HPCAL1, HSD17B10, HSD17B4, HSP90AA1, HSP90B1, HSPA1B, HSPA4, HSPA4L, HSPA8, HSPA9, HSPB1, HSPE1, HSPH1, HYOU1, IDE, IDH3A, IMMT, IMPA1, IMPDH1, IPO5, IPO7, IPO9, IQGAP1, IRS4, ISOC1, ISYNA1, ITGB1, ITPA, JPT1, KDM3B, KHSRP, KIF5A, KIFBP, KPNA3, KPNA4, KPNA5, LAGE3, LAMP2, LARS1, LDHA, LDHB, LGALS1, LGALS3, LIG1, LIN7A, LMAN2, LMNA, LMNB1, LONP1, LRRC59, LSM1, LSM12, LSM14B, LSM2, LSM8, LTA4H, LUC7L3, LZIC, MACROH2A1, MAGEB2, MAGOHB, MAP4, MAPK1IP1L, MATR3, MCM5, MCM6, MCM7, MDH2, MPI, MRPL12, MRPL40, MRPL47, MRPL49, MRPS25, MRTO4, MSN, MT-ND2, MTAP, MTHFD1, MTOR, MTPN, MVP, MYH10, MYH14, MYLK, MYO1C, MYO6, MYOF, NAA15, NANS, NAP1L1, NAP1L4, NARS1, NASP, NDUFA13, NDUFA5, NDUFA9, NDUFB4, NDUFS2, NDUFS3, NDUFV2, NEFL, NFKB1, NHP2, NME2, NMT1, NOC2L, NOLC1, NOP2, NOP56, NOP58, NOSIP, NPEPPS, NPM1, NRDC, NSFL1C, NSUN2, NT5DC1, NUCB1, NUDC, NUDCD2, NUDT21, NUDT5, NUMA1, NUP160, NUP62, NXN, OAT, OGDH, OLA1, OTUB1, P4HB, PA2G4, PABPC1, PABPC4, PACSIN2, PAFAH1B3, PAK2, PARK7, PARP1, PCBP3, PCNA, PDCD11, PDCD5, PDCD6IP, PDIA3, PDXDC1, PELP1, PFAS, PFDN2, PFDN4, PFDN5, PFKM, PFN1, PGAM1, PGK1, PGM2, PHB1, PHB2, PHGDH, PHPT1, PKM, PLCH1, PLEC, PLOD1, PLS3, PMPCB, PNP, PNPO, POLE3, POP1, POTEF, PPA2, PPAT, PPIA, PPIF, PPM1A, PPP1R12A, PPP1R7, PPP5C, PPT1, PRDX1, PRDX2, PRDX3, PRDX4, PRKACA, PRKAR1A, PRMT1, PRMT5, PRP4K, PRPF8, PRPSAP2, PRRC2C, PSMA2, PSMA4, PSMA6, PSMA7, PSMB1, PSMB3, PSMB5, PSMB6, PSMC2, PSMC3, PSMC5, PSMC6, PSMD1, PSMD13, PSMD14, PSMD2, PSMD4, PSMD6, PSME3, PSMF1, PTBP1, PTMS, PUF60, PYCR2, PYGL, RAB14, RAB1A, RAB1B, RAB5C, RAB7A, RACK1, RAD23B, RAN, RANBP2, RANBP3, RAP1B, RARS1, RAVER1, RBBP7, RBM14, RBM25, RBM39, RBM8A, RBMY1E, RCC1, RCC2, RCN1, RDX, RELA, RMDN1, RNASEH2A, RNPEP, RNPS1, RPA3, RPL10, RPL12, RPL13, RPL13A, RPL15, RPL17, RPL22, RPL23, RPL24, RPL26, RPL27, RPL30, RPL31, RPL34, RPL36A, RPL37, RPL37A, RPL3L, RPL7, RPL7L1, RPL8, RPLP0, RPLP2, RPN1, RPN2, RPRD1A, RPRD1B, RPS10, RPS12, RPS13, RPS18, RPS19, RPS2, RPS20, RPS23, RPS25, RPS26, RPS27, RPS3, RPS3A, RPS4X, RPS6, RPS7, RPS9, RPSA2, RRBP1, RRM1, RTN4, RTRAF, S100A11, S100A13, S100A16, SAE1, SAMHD1, SARNP, SARS1, SCD, SCFD1, SCP2, SCRIB, SDHA, SEC23IP, SEPTIN11, SEPTIN6, SEPTIN7, SEPTIN9, SERPINC1, SERPINH1, SET, SF3B2, SF3B3, SF3B4, SF3B5, SFN, SFPQ, SH3GLB2, SHMT2, SKA1, SKIC8, SKP1, SLC16A1, SLC25A3, SLC25A31, SLC25A5, SLC25A6, SLC3A2, SMARCA4, SMU1, SND1, SNRNP70, SNRPA, SNRPA1, SNRPD2, SNU13, SNX2, SOD2, SON, SORD, SPTBN2, SPTBN4, SRP14, SRP72, SRP9, SRRM1, SRRM2, SRRT, SRSF1, SRSF4, SRSF8, SRSF9, SSBP1, SSRP1, ST13, STAU1, STK39, STMN1, STMN2, STOML2, SUCLG1, SUPT5H, SYNCRIP, TARS1, TBC1D9B, TBCA, TBCB, TCEA1, TCOF1, TCP1, TFAM, TFG, TFRC, THRAP3, TIGAR, TIMM10, TIMM50, TK1, TLN2, TMED10, TMEM70, TOP2B, TPD52L2, TPI1, TPM1, TPM3, TPR, TRA2B, TRAP1, TRAPPC3, TRIM28, TRIP12, TRIP6, TSFM, TSN, TSPO, TSR1, TUBB, TUBB2A, TUBB3, TUBB4B, TUBB6, TUBG2, TWF1, TWF2, TXN, TXNDC17, TXNL1, TXNRD1, U2AF2, UBAP2L, UBC, UBE2K, UBE2L3, UBE2M, UBE2N, UBE2O, UBE2V1, UBQLN2, UBR7, UBXN1, UCHL1, UCHL3, UGP2, UMPS, UNC45A, UQCRB, UQCRC1, UQCRC2, UTP14A, UTP3, VARS1, VAT1, VDAC1, VDAC2, VDAC3, VIM, VPS4B, WARS1, WDR1, WDR3, XPNPEP1, XPO1, XPO5, XRCC6, YBX1, YBX3, YWHAB, YWHAE, YWHAG, YWHAH, YWHAQ, YWHAZ, YY1, ZNF207, ZNF593, ZYX
Column: 41467_2026_76929_MOESM13_ESM.xlsx-Figure_3-Gene_Symbol

Genes (73): ABCE1, ACP1, ADK, AK1, AK2, ALDH18A1, ASMTL, ATP1A1, BAZ1B, BLVRA, BPNT1, CAD, CDK1, CKB, CMPK1, CPNE3, CSNK2B, DCTPP1, DDX3X, DHX29, DHX9, DTYMK, DUT, EGFR, EIF2AK2, GALK1, HGS, HK1, ILK, ILKAP, IMPA1, ITPA, MAPK1, NME1, NUDT2, NUDT5, OXSR1, PAK2, PALLD, PAPSS1, PAPSS2, PBK, PDP1, PDXK, PFKL, PFKM, PFKP, PGAM5, PGK1, PGP, PHPT1, PKM, PPA1, PPA2, PPM1F, PPM1G, PPP1CB, PPP2R1A, PPP3CA, PPP5C, PRKAR1A, PRKAR2A, PRKDC, PTPN11, PUDP, ROCK2, STK39, TK1, TKFC, TOP1, TRIM28, UBLCP1, YWHAZ
Column: 41467_2026_76929_MOESM13_ESM.xlsx-Supp_Fig_11B-GeneSymbol

Paper: PMC13518854 (part 2 of 2)
